Gene lists read by software from the paper's tables and supplementary files (Rummagene). Names were converted to human gene symbols, whatever the organism studied; row order is not kept.

Genes (40): AGBL4 CADM1 CCDC171 CNNM2 DMXL2 DNAJC27 EHBP1 ELAVL4 EPB41L4B ETV5 FOXO3 FTO FUBP1 GBE1 GIPR GNAI3 GRID1 GRP HIF1AN ILRUN KCNK3 LINGO2 LMX1B MAP2K5 MTIF3 NPC1 NUP88 PGPEP1 PRKN RARB RASA2 RPTOR SBK1 SCARB2 SH2B1 SLX4 TFAP2B TMEM18 TNNI3K TRIM66
Column: 41598_2022_27272_MOESM3_ESM.xlsx-Suppl_Table_3-Unnamed_1
Caption: Supplementary Tables 2 and **3**  Supplementary Information 3

Genes (16): BCDIN3D CLIP1 HHIP HIP1 HSD17B12 KAT8 KCTD15 MTCH2 NAV1 POC5 RALYL SEC16B SLC39A8 TCF7L2 TOMM40 ZC3H4
Column: 41598_2022_27272_MOESM2_ESM.xlsx-Suppl_Table_2-Unnamed_1
Caption: Supplementary Tables **2**  Supplementary Information 2

Paper: PMC9832124
